Paper: PMC8233473
Gene lists read by software from the paper's tables and supplementary files (Rummagene). Names were converted to human gene symbols, whatever the organism studied; row order is not kept.

Column: mmc4.xlsx-Supp_Table_1-name; mmc5.xlsx-GG_matrisome_list-name
Caption: Supplementary data 4
Genes (655): A2M A2ML1 ABI3BP ACAN ADAM10 ADAM11 ADAM12 ADAM15 ADAM17 ADAM19 ADAM20 ADAM22 ADAM23 ADAM33 ADAM9 ADAMDEC1 ADAMTS1 ADAMTS10 ADAMTS13 ADAMTS14 ADAMTS15 ADAMTS17 ADAMTS18 ADAMTS19 ADAMTS2 ADAMTS20 ADAMTS3 ADAMTS4 ADAMTS5 ADAMTS6 ADAMTS8 ADAMTS9 ADAMTSL2 ADAMTSL3 ADAMTSL5 ADIPOQ AEBP1 AGRN AGT AMBP AMH ANGPT1 ANGPT4 ANGPTL1 ANGPTL2 ANGPTL3 ANGPTL4 ANGPTL5 ANGPTL7 ANXA1 ANXA10 ANXA11 ANXA13 ANXA2 ANXA4 ANXA5 ANXA6 ANXA7 ANXA8 AREG ARTN ASPN ASTL BCAN BDNF BGLAP BMP10 BMP15 BMP2 BMP3 BMP4 BMP5 BMP6 BMP7 BMP8A BMPER BRINP2 BRINP3 BTC C1QA C1QB C1QC C1QL1 C1QL2 C1QL3 C1QL4 C1QTNF2 C1QTNF3 C1QTNF4 C1QTNF5 C1QTNF6 C1QTNF7 C1QTNF8 C1QTNF9 CBLN1 CBLN2 CBLN4 CCBE1 CCL17 CCL19 CCL20 CCL4 CCL5 CCN1 CCN2 CCN4 CCN5 CD109 CDCP2 CELA1 CELA2A CELA3B CFC1 CHAD CHADL CHRD CHRDL1 CHRDL2 CILP CLCF1 CLEC17A CLEC18B CLEC19A CLEC3A CLEC3B CNTF COCH COL10A1 COL11A1 COL12A1 COL14A1 COL15A1 COL17A1 COL18A1 COL19A1 COL1A2 COL20A1 COL21A1 COL22A1 COL23A1 COL24A1 COL26A1 COL27A1 COL28A1 COL2A1 COL3A1 COL4A1 COL4A2 COL4A3 COL4A4 COL4A5 COL4A6 COL5A1 COL5A2 COL6A1 COL6A2 COL6A3 COL8A1 COL8A2 COL9A1 COL9A2 COL9A3 COLEC10 COLEC11 COLEC12 COLQ COMP CPAMD8 CPN2 CRELD1 CRELD2 CRHBP CRIM1 CRISPLD1 CRISPLD2 CRLF1 CRLF3 CRNN CSF1 CSF3 CSPG4 CSPG5 CST3 CST7 CSTA CSTB CTHRC1 CTSA CTSB CTSC CTSD CTSE CTSG CTSH CTSK CTSO CTSS CTSV CTSZ CX3CL1 CXCL13 CXCL14 CXCL8 DCN DHH DMP1 DPT ECM1 ECM2 EDA EDIL3 EFEMP1 EGF EGFL6 EGFL7 EGFLAM EGLN1 EGLN3 ELFN1 ELFN2 EMCN EMILIN2 EMILIN3 EPGN EPYC EREG ESM1 F10 F13A1 F13B F2 F7 F9 FAM20A FAM20B FAM20C FBLN1 FBLN5 FBLN7 FBN1 FBN2 FBN3 FCN2 FGA FGB FGF1 FGF10 FGF12 FGF13 FGF14 FGF16 FGF19 FGF20 FGF22 FGF23 FGF3 FGF4 FGF6 FGF7 FGF8 FGF9 FGFBP1 FGFBP2 FGG FGL1 FGL2 FMOD FN1 FNDC1 FNDC7 FRAS1 FREM1 FREM2 FREM3 FRZB FST FSTL1 FSTL3 GAS6 GDF10 GDF11 GDF2 GDF5 GDF6 GDF9 GDNF GLDN GPC1 GPC3 GPC4 GPC5 GPC6 GREM1 GRIFIN HABP2 HAPLN2 HAPLN3 HAPLN4 HBEGF HCFC2 HGF HGFAC HHIP HMCN1 HPSE HPSE2 HPX HRG HSPG2 HTRA1 HTRA3 HYAL1 HYAL2 HYAL3 IBSP IFNG IFNK IGF2 IGFALS IGFBP1 IGFBP2 IGFBP3 IGFBP4 IGFBP5 IGFBP7 IGSF10 IHH IL10 IL12A IL12B IL15 IL16 IL17A IL17B IL17C IL17F IL18 IL19 IL22 IL26 IL3 IL34 IL4 IL5 IL6 IL7 IL9 IMPG1 IMPG2 INHBA INHBB INHBE INS ISM1 ISM2 ITIH2 ITIH3 ITIH5 ITIH6 KAZALD1 KERA KITLG KNG1 KY LAMA1 LAMA2 LAMA4 LAMB1 LAMB2 LAMB3 LAMB4 LAMC1 LEFTY2 LGALS2 LGALS3 LGALS8 LGALSL LGI1 LGI2 LGI3 LIF LMAN1 LOX LOXL1 LOXL2 LOXL3 LOXL4 LRG1 LTBP1 LTBP2 LUM MASP1 MASP2 MATN1 MATN2 MATN3 MATN4 MBL2 MDK MEGF10 MEGF11 MEP1A MEP1B MFAP1 MFAP2 MFAP3 MFAP5 MFGE8 MGP MMP1 MMP10 MMP11 MMP13 MMP15 MMP16 MMP2 MMP23B MMP24 MMP27 MMP28 MMP3 MMP7 MMP9 MMRN1 MST1 MSTN MUC2 MUC6 MXRA5 NCAN NDNF NELL1 NELL2 NGF NGLY1 NID1 NID2 NPNT NRG1 NRG2 NRG3 NRG4 NRTN NTF3 NTN1 NTN3 NTN4 NTNG1 NTNG2 NYX OGFOD2 OGN OIT3 OMD OPTC OTOG OTOGL OTOL1 P4HA1 P4HA2 P4HA3 P4HTM PAMR1 PAPLN PAPPA PARM1 PCOLCE2 PCSK5 PCSK6 PDGFB PDGFC PDGFD PGF PLAT PLAU PLG PLOD1 PLOD2 PLXDC1 PLXDC2 PLXNA1 PLXNA2 PLXNA4 PLXNB1 PLXNB2 PLXNC1 PLXND1 PODN POSTN PRELP PRL PRSS1 PRSS12 PRSS3 PTN PXDN PXDNL REG4 RELN RSPO1 RSPO2 RSPO3 RSPO4 S100A1 S100A10 S100A11 S100A13 S100A14 S100A16 S100A4 S100A6 S100A8 S100B S100Z SBSPON SCUBE1 SCUBE2 SCUBE3 SDC1 SDC2 SDC3 SDC4 SEMA3A SEMA3B SEMA3C SEMA3D SEMA3E SEMA3F SEMA3G SEMA4B SEMA4C SEMA4D SEMA4G SEMA5A SEMA5B SEMA6A SEMA6B SEMA6C SEMA6D SEMA7A SERPINA10 SERPINA12 SERPINB1 SERPINB12 SERPINB2 SERPINB5 SERPINC1 SERPIND1 SERPINE2 SERPINE3 SERPINF1 SERPINF2 SERPING1 SERPINH1 SERPINI1 SFRP1 SFRP2 SFRP4 SFRP5 SHH SLIT1 SLIT2 SLIT3 SMOC1 SMOC2 SNED1 SPAM1 SPARC SPARCL1 SPOCK1 SPOCK3 SPON1 SPON2 SPP1 SRGN SRPX SRPX2 ST14 SULF1 SULF2 SVEP1 TECTA TECTB TGFA TGFB1 TGFB2 TGFB3 TGFBI TGM2 TGM3 TGM4 TGM6 THBS1 THBS2 THBS4 THSD4 TIMP2 TIMP3 TIMP4 TINAG TINAGL1 TLL1 TLL2 TMPRSS15 TNC TNFAIP6 TNFSF10 TNFSF11 TNFSF15 TNFSF4 TNFSF8 TNN TNR TPO TSKU TSPEAR VCAN VEGFA VEGFC VIT VTN VWA1 VWA2 VWA3B VWA5A VWA5B2 VWC2 VWC2L VWCE VWF WFIKKN1 WFIKKN2 WIF1 WNT1 WNT10A WNT11 WNT16 WNT2 WNT2B WNT3 WNT3A WNT4 WNT5A WNT5B WNT6 WNT7A WNT7B WNT8B WNT9A WNT9B ZP1 ZP2 ZP3 ZP4 ZPLD1
